Paper: PMC6755960
Source: Rummagene, which extracts columns of genes from supplementary tables. Genes are given as human symbols even where the study used another organism, and not in the table's order.

Column: 41388_2018_509_MOESM7_ESM.xlsx-Fig_1d_RNA_seq-Unnamed_7
Caption: groups, including cornification, peptide cross-linking, and cornification and cell adhesion (Fig. 1d, Supplementary Table **S5**)  Supplementary Table 5 - GO analyses
Genes (105): KRT9, KLK13, SPRR2E, GRHL1, ASPRV1, DSC2, DSG4, TGM5, ABCA12, COL1A1, LIPM, IVL, LCE2B, KRT6A, SPRR3, LCE1B, LCE1A, KRT6C, SPRR2A, ACER1, LCE6A, SPRR2G, KRT2, KRT1, SPRR1B, LCE2C, JUP, CLDN4, LCE1F, EVPL, TGM1, DSG3, DSC1, LRP10, KLK5, SPRR2F, FLG, CSTA, SLC27A4, FOSL2, KRT6B, APCDD1, TMEM79, DACT2, SPINK5, KRT13, KRT16, PRSS8, PRR9, CTSV, KRT78, SPRR2B, PERP, LCE2A, ALOXE3, SPRR2D, PKP1, KRT79, LCE2D, KRT4, ACVR1B, ALOX12B, CERS3, KRT80, PPL, LIPN, POU3F1, SPRR4, FOXQ1, KRT76, TXNIP, KRT27, OVOL1, CNFN, RYR1, DNASE1L2, WNT10A, SCEL, TGM3, CASP14, LCE1C, PCSK6, LIPK, FLG2, RPTN, KRT23, PI3, KRT3, LCE1D, DSG1, SPRR1A, KRT75, CLDN1, FOXN1, KRT17, CDSN, KRT10, FA2H, GBA1, GRHL3, DSP, LCE3D, S100A7, LCE3E, KRT77

Column: 41388_2018_509_MOESM7_ESM.xlsx-Fig_1d_RNA_seq-Unnamed_9
Caption: groups, including cornification, peptide cross-linking, and cornification and cell adhesion (Fig. 1d, Supplementary Table **S5**)  Supplementary Table 5 - GO analyses
Genes (60): KRT79, SPRR2A, RPTN, LIPN, KRT80, DSC1, SPRR1A, KRT13, SPRR2G, SPRR3, SPRR2E, PCSK6, SPRR1B, CDSN, KLK5, TGM1, SPRR2D, KRT6B, DSP, PERP, FLG, PRSS8, SPRR2F, EVPL, DSC2, KRT3, TGM5, IVL, KRT10, KRT6A, KRT16, DSG1, CSTA, KLK13, KRT76, JUP, SPINK5, KRT9, CASP14, KRT75, LCE1A, DSG4, KRT17, KRT23, LCE3D, PI3, KRT78, PKP1, SPRR2B, TMEM79, KRT2, KRT4, KRT1, LIPK, KRT6C, DSG3, LIPM, KRT77, PPL, KRT27

Column: 41388_2018_509_MOESM7_ESM.xlsx-Fig_1d_RNA_seq-Unnamed_11
Caption: groups, including cornification, peptide cross-linking, and cornification and cell adhesion (Fig. 1d, Supplementary Table **S5**)  Supplementary Table 5 - GO analyses
Genes (35): LCE1C, LCE2B, LCE2A, SPRR2B, LCE1B, LCE1A, SPRR2A, LCE3D, EVPL, KRT2, SPRR2E, CSTA, DSP, KRT1, KRT10, LCE3E, IVL, SPRR1B, LCE1D, LCE2C, BGN, PRR9, LCE2D, SPRR2F, SPRR1A, TGM3, FLG, SPRR3, TGM5, SPRR2D, LCE1F, PI3, SPRR4, TGM1, DCN

Column: 41388_2018_509_MOESM7_ESM.xlsx-Fig_1d_RNA_seq-Unnamed_13
Caption: groups, including cornification, peptide cross-linking, and cornification and cell adhesion (Fig. 1d, Supplementary Table **S5**)  Supplementary Table 5 - GO analyses
Genes (144): SPRR2D, KRT16, KRT6A, PPL, KRT6C, CTSH, IVL, LIPN, DAPK1, MAPK3, DSC1, CDKN1A, SPRR2B, SPRR2E, KRT4, FLG, CYP1B1, BCL3, ADAMTSL4, PRDX5, DDIT3, LCE1A, CASP14, BEX2, TGM1, HMOX1, MKNK2, DSC2, CRYAB, KRT79, PRSS8, MAP3K10, LGALS7B, PLAG1, KRT17, SPRR2G, PDK2, TLR2, KRT80, CTSV, DYNLL1, BCL2L10, CARD14, PI3, CSTA, SPRR1A, EPB41L3, ALOX15B, TIAM1, LCE3D, RNF152, CLU, LIPK, SH3KBP1, PERP, ACAA2, ZBTB16, SORT1, GADD45B, KRT27, PKP1, GSN, NOX5, PIM1, SPRR1B, ACVR1B, ERBB3, KRT78, KRT75, DSG1, SPRR3, CEBPB, NEU2, DSP, KRT6B, MX1, LGALS7, IFI6, CHI3L1, DSG3, KRT3, S100A8, ERN1, EVPL, TMEM79, CDKN2D, SHF, PHLDA3, KRT77, KRT9, LCN2, UNC5B, TP53INP1, IGFBP3, RPTN, TP73, PRODH, GSDMA, BMF, CHAC1, TNFSF10, KRT2, TNFAIP8, ARRB1, CYFIP2, KLK5, DSG4, GJB6, JUP, CST3, BNIPL, SPRR2A, H1-0, RASSF5, CDSN, SERPINB9, PPP1R15A, KRT10, NFATC4, HCAR2, KRT23, NUPR1, CD24, SPINK5, IFI27, PPP2R2B, CARD18, CIDEA, TOX3, C5AR1, S100A9, KRT13, PIM3, TGM5, TNFRSF10C, KLK13, C1QBP, LIPM, ZNF385B, KRT76, KRT1, SPRR2F, FAM162A, PCSK6

Column: 41388_2018_509_MOESM7_ESM.xlsx-Fig_1d_RNA_seq-Unnamed_15
Caption: groups, including cornification, peptide cross-linking, and cornification and cell adhesion (Fig. 1d, Supplementary Table **S5**)  Supplementary Table 5 - GO analyses
Genes (149): HPGD, OSBPL2, FAXDC2, PNPLA1, CYB5R1, GM2A, AKR1B10, FAAH2, ETNK2, PLA2G4E, CEBPA, DGAT2, SESN2, CPTP, MGST2, HSD11B2, APOE, TMEM150A, ABCA2, CIDEA, CERS3, CYP2C18, INPP5J, EGF, THEM5, SMPD1, PLBD1, ELOVL4, PLD3, ELOVL7, ACSL1, TM7SF2, LIPM, AKR1C2, ALOX15B, IL1RN, B3GALT4, IMPA2, SLC27A4, PCK2, EDN2, PLPPR2, CLU, APOB, LIPH, PSAPL1, CWH43, DHRS9, PLCE1, ACADS, LRP10, PLD2, PLA2G2F, B4GALNT2, PIK3C2B, SPNS2, SMPDL3B, PNPLA2, RDH16, PLA2G4B, LRP1, BCO2, RBP1, GDE1, CD36, ALDH5A1, CRAT, SPTLC3, HSD17B2, NUDT7, GLTP, LRAT, CKB, PLD1, INSIG2, NEU2, CRABP2, FABP5, MAPK3, PBX1, HSD3B7, ELOVL3, GDPD3, STARD10, LIPN, ABCG1, DEGS1, ITGB8, PNLIPRP3, GPLD1, ALOX12B, ACAA2, CYP2R1, DEGS2, PIP5K1B, ABHD6, RDH12, LIPK, PLPP1, ADIPOR1, GBA1, EPHX3, PLA2G6, SGPP2, MLYCD, SULT2B1, IRS2, ABHD4, WNT4, ECH1, CYP2W1, CYP7B1, PLA2G3, ETFDH, PLCD1, CD86, DHRS3, DHRS11, TMEM86A, PLA2G4F, SERAC1, FA2H, FUT3, CES3, ADH7, ACSBG1, CPT1B, ALOXE3, POR, PITPNM3, CTSA, ALDH3B2, ACER1, ADM, ACOX1, CYP1B1, SDR16C5, SMPD3, ERBB3, CYP39A1, TIPE3, CES2, CYP3A5, SULT1E1, SLC44A4, SOCS1, CYP1A1, PLA2G4D, SPTSSB

Column: 41388_2018_509_MOESM7_ESM.xlsx-Fig_1d_RNA_seq-Unnamed_17
Caption: groups, including cornification, peptide cross-linking, and cornification and cell adhesion (Fig. 1d, Supplementary Table **S5**)  Supplementary Table 5 - GO analyses
Genes (5): BEST1, ASIC3, AZGP1, CHRNA9, SEMA5B

Column: 41388_2018_509_MOESM7_ESM.xlsx-Fig_1d_RNA_seq-Unnamed_19
Caption: groups, including cornification, peptide cross-linking, and cornification and cell adhesion (Fig. 1d, Supplementary Table **S5**)  Supplementary Table 5 - GO analyses
Genes (7): SNAPC5, RNF113A, RPS19, RPP21, RPS9, RPS8, RPS2

Column: 41388_2018_509_MOESM7_ESM.xlsx-Fig_1d_RNA_seq-Unnamed_21
Caption: groups, including cornification, peptide cross-linking, and cornification and cell adhesion (Fig. 1d, Supplementary Table **S5**)  Supplementary Table 5 - GO analyses
Genes (12): RPTN, KRT16, ALOX12B, ALOXE3, ABCA12, GRHL3, CLDN4, TMEM79, CLDN1, FLG2, GRHL1, FLG

Column: 41388_2018_509_MOESM7_ESM.xlsx-Fig_1d_RNA_seq-Unnamed_23
Caption: groups, including cornification, peptide cross-linking, and cornification and cell adhesion (Fig. 1d, Supplementary Table **S5**)  Supplementary Table 5 - GO analyses
Genes (7): ERN1, LGALS3, UBL5, RAMAC, RNF113A, ZMAT5, C1QBP

Column: 41388_2018_509_MOESM7_ESM.xlsx-Fig_1d_RNA_seq-Unnamed_25
Caption: groups, including cornification, peptide cross-linking, and cornification and cell adhesion (Fig. 1d, Supplementary Table **S5**)  Supplementary Table 5 - GO analyses
Genes (6): UBL5, ERN1, RNF113A, ZMAT5, C1QBP, LGALS3

Column: 41388_2018_509_MOESM7_ESM.xlsx-Fig_1d_RNA_seq-Unnamed_27
Caption: groups, including cornification, peptide cross-linking, and cornification and cell adhesion (Fig. 1d, Supplementary Table **S5**)  Supplementary Table 5 - GO analyses
Genes (11): RBBP8NL, MPP7, SWSAP1, CDKN2D, TREX2, HINFP, TP73, EEPD1, PEDS1-UBE2V1, BTG2, HAP1

Column: 41388_2018_509_MOESM7_ESM.xlsx-Fig_1d_RNA_seq-Unnamed_29
Caption: groups, including cornification, peptide cross-linking, and cornification and cell adhesion (Fig. 1d, Supplementary Table **S5**)  Supplementary Table 5 - GO analyses
Genes (69): EGR3, MAP2K5, CD24, CD36, NINJ1, EPHB3, EPB41L4B, LMO7, NFKBIZ, COL1A1, WNT4, ABI3BP, CITED2, CELSR2, CEBPB, KLF4, IL20RB, RASGRP1, DACT2, ASS1, MUC1, TACSTD2, UNC13D, PRKG1, BCL6, ZBTB16, CCL5, EFNA1, KANK1, LGALS3, IL36B, ZBTB7B, GSN, CYP1B1, FLCN, SPOCK1, SPINK5, CD55, C1QBP, EPHB6, FLOT1, NRARP, SEMA5A, MAP3K8, IL1RN, RGCC, VAV3, SOCS1, NPNT, ECM2, B4GALNT2, MINK1, CEACAM6, CDSN, ANK3, DUSP10, CAMSAP3, ARG1, GPNMB, PLA2G2F, SERPINE1, FBLN2, NOD2, IGF2, CD86, ERBB3, SFTPD, JUP, HES1

Column: 41388_2018_509_MOESM7_ESM.xlsx-Fig_4c_HEKn_gene_array_siZNF185-Unnamed_7
Caption: groups, including cornification, peptide cross-linking, and cornification and cell adhesion (Fig. 1d, Supplementary Table **S5**)  Supplementary Table 5 - GO analyses
Genes (18): KPLCE, LCE2A, LCE2B, LCE1B, LCE3D, LCE3B, LCE3A, LCE3C, LCE2D, LCE3E, SPRR4, LCE2C, PRR9, TGM3, LCE1E, LCE5A, KRT2, FLG

Column: 41388_2018_509_MOESM7_ESM.xlsx-Fig_4c_HEKn_gene_array_siZNF185-Unnamed_9
Caption: groups, including cornification, peptide cross-linking, and cornification and cell adhesion (Fig. 1d, Supplementary Table **S5**)  Supplementary Table 5 - GO analyses
Genes (24): LCE2A, LCE1B, FLG, CDSN, LCE2D, LCE1E, TGM3, RPTN, LCE2B, LCE3E, KRTAP19-1, KRT37, LCE5A, SPRR2G, LCE3C, SPRR4, LCE2C, LCE3B, LCE3A, LCE6A, KLK13, LCE3D, LIPK, KRT2

Column: 41388_2018_509_MOESM7_ESM.xlsx-Fig_4c_HEKn_gene_array_siZNF185-Unnamed_11
Caption: groups, including cornification, peptide cross-linking, and cornification and cell adhesion (Fig. 1d, Supplementary Table **S5**)  Supplementary Table 5 - GO analyses
Genes (28): S100A7, TGM3, PRR9, LCE3B, SPRR4, LCE5A, FLG, LCE2C, LCE1B, CDSN, LCE3A, LCE3C, LCE1E, LIPK, RPTN, KLK13, DNASE1L2, LCE2A, KPLCE, KRTAP19-1, LCE3D, LCE2B, KRT2, SPRR2G, LCE3E, KRT37, LCE6A, LCE2D

Column: 41388_2018_509_MOESM7_ESM.xlsx-Fig_4c_HEKn_gene_array_siZNF185-Unnamed_13
Caption: groups, including cornification, peptide cross-linking, and cornification and cell adhesion (Fig. 1d, Supplementary Table **S5**)  Supplementary Table 5 - GO analyses
Genes (29): LCE3A, TGM3, KPLCE, LCE3E, LCE1B, LCE2B, CLIC5, LCE1E, LCE5A, KRT2, LCE2A, LCE3B, LCE3D, FLG, KLK13, SPRR4, SPRR2G, S100A7, LCE3C, DNASE1L2, LCE2C, PRR9, RPTN, LCE6A, LIPK, KRTAP19-1, KRT37, LCE2D, CDSN

Column: 41388_2018_509_MOESM7_ESM.xlsx-Fig_4c_HEKn_gene_array_siZNF185-Unnamed_15
Caption: groups, including cornification, peptide cross-linking, and cornification and cell adhesion (Fig. 1d, Supplementary Table **S5**)  Supplementary Table 5 - GO analyses
Genes (31): TGM3, CLIC5, LCE2D, LCE2A, SPRR2G, CDSN, LCE1E, FLG, PLOD1, LCE3A, KLK7, LCE6A, KRT2, RPTN, LCE3C, LCE5A, PRR9, LCE1B, DNASE1L2, KRTAP19-1, LCE3B, LIPK, LCE2B, LCE3E, KRT37, LCE3D, SPRR4, LCE2C, KLK13, KPLCE, S100A7

Column: 41388_2018_509_MOESM7_ESM.xlsx-Fig_4c_HEKn_gene_array_siZNF185-Unnamed_17
Caption: groups, including cornification, peptide cross-linking, and cornification and cell adhesion (Fig. 1d, Supplementary Table **S5**)  Supplementary Table 5 - GO analyses
Genes (30): LCE3A, RPTN, LCE3D, LCE2A, KPLCE, KRT37, LCE2B, TGM3, ASPRV1, CDSN, LIPK, LCE2D, S100A7, KLK13, SPRR4, SPRR2G, LCE3C, FLG, LCE1E, LCE5A, KRT2, LCE2C, LCE3E, FLG2, PRR9, LCE6A, LCE3B, DNASE1L2, KRTAP19-1, LCE1B

Column: 41388_2018_509_MOESM7_ESM.xlsx-Fig_6e_TCGA_HNSC_co-exp-Unnamed_7
Caption: groups, including cornification, peptide cross-linking, and cornification and cell adhesion (Fig. 1d, Supplementary Table **S5**)  Supplementary Table 5 - GO analyses
Genes (6): JUP, GRHL1, PERP, NECTIN1, DSP, PKP3

Column: 41388_2018_509_MOESM7_ESM.xlsx-Fig_6e_TCGA_HNSC_co-exp-Unnamed_9
Caption: groups, including cornification, peptide cross-linking, and cornification and cell adhesion (Fig. 1d, Supplementary Table **S5**)  Supplementary Table 5 - GO analyses
Genes (24): CELSR2, RAB10, SERPINB8, CLDN17, DSG1, CDH1, S100A8, JUP, NECTIN4, DSG3, S100A9, CSTA, PKP3, MPZL2, ANXA1, PERP, DSC3, NECTIN1, CD24, PKP1, DSP, TRIM29, DSC2, TMOD3

Column: 41388_2018_509_MOESM7_ESM.xlsx-Fig_6e_TCGA_HNSC_co-exp-Unnamed_11
Caption: groups, including cornification, peptide cross-linking, and cornification and cell adhesion (Fig. 1d, Supplementary Table **S5**)  Supplementary Table 5 - GO analyses
Genes (7): TMEM79, ABCA12, GRHL3, KRT16, ALOX12B, GRHL1, SFN

Column: 41388_2018_509_MOESM7_ESM.xlsx-Fig_6e_TCGA_HNSC_co-exp-Unnamed_13
Caption: groups, including cornification, peptide cross-linking, and cornification and cell adhesion (Fig. 1d, Supplementary Table **S5**)  Supplementary Table 5 - GO analyses
Genes (30): KRT78, SPINK5, TMEM79, TGM1, CNFN, SPRR2D, KRT6B, LCE3D, KRT6A, SPRR2B, SPRR1A, ABCA12, SFN, SPRR2A, KRT5, SPRR2E, IVL, KLK13, DSC3, PKP3, KRT6C, KRT16, EVPL, KRT80, PERP, DSG3, LCE3E, DSP, PKP1, SPRR1B

Column: 41388_2018_509_MOESM7_ESM.xlsx-Fig_6e_TCGA_HNSC_co-exp-Unnamed_15
Caption: groups, including cornification, peptide cross-linking, and cornification and cell adhesion (Fig. 1d, Supplementary Table **S5**)  Supplementary Table 5 - GO analyses
Genes (16): SPRR2D, CSTA, SPRR2E, LCE3E, SPRR2A, TGM1, IVL, ANXA1, TGM5, SPRR1B, EVPL, SPRR2F, SPRR1A, SPRR2B, LCE3D, DSP
